Paper: PMC9066054
Gene lists read by software from the paper's tables and supplementary files (Rummagene). Names were converted to human gene symbols, whatever the organism studied; row order is not kept.

Column: JGP_202113041_TableS5.docx-0-Unnamed_0; JGP_202113041_TableS2.docx-0-Short
Caption: shows a matrix of correlation coefficients for the fit parameters Ex, Zi, and fdx. **Table S5**  shows a matrix of correlation coefficients for Ex and Ki  Click here for additional data file
Genes (21): KRT17 KRT15 KRT31 KRT4 KRT26 KRT9 KRT32 KRT3 KRT7 KRT19 KRT10 KRT24 KRT20 KRT14 KRT5 KRT25 KRT27 KRT16 KRT1 KRT23 KRT18
